Source: Rummagene, which extracts columns of genes from supplementary tables. Genes are given as human symbols even where the study used another organism, and not in the table's order.

Genes (2329): ANO9, SDF2L1, MLXIP, SIPA1, HNRNPC, MUC5B, NAALADL1, EFHD2, TMEM179B, SPSB3, IFIT1, ELAPOR1, PSMA2, SAT2, PHLDA2, RBPMS, DCXR, AGR2, MYO15B, GRAMD1B, FLNB, TSTD1, WDR18, UBE2I, SUMO1, HIPK2, SYF2, CAT, AKAP11, GGT7, GINM1, UPF1, HNRNPU, TMEM141, PIK3AP1, RRP15, NDUFB10, SLC46A1, NME4, LUC7L3, CCPG1, IRF3, EPHX1, UBL5, SDCBP, LAMTOR2, EREG, SEC61G, EPB41L3, LACTB2, FCGBP, H2AZ1, BTF3, GPT, PITX1, SFT2D1, ISG15, CANX, AGT, ALDH3A1, ZNF688, ATP1A1, SHC2, MTSS1, ARL3, C19orf53, ABHD11, DMWD, CIB1, CLDN1, C11orf58, SERPINA5, DYNLT1, PLA2G6, FBXL6, CLN8, BAIAP2L1, FAM174C, NUDT2, ZNFX1, KHDRBS1, BCAS1, KLF5, ACTB, PDGFD, D2HGDH, FTH1, MUC13, NFIC, TOMM7, KRR1, CLDN23, PRKAB2, SCAF11, ZG16B, EZR, TTLL7, SEZ6L2, PUM1, MAP9, ENSA, ARL6IP4, TNFSF10, DNTTIP2, PDIA6, HMGN2, COL17A1, IRF2BP2, ARL4A, FARP1, COL1A1, NBEA, SOX9, PNPT1, NECTIN2, NUTF2, ARMCX6, ARF5, C14orf119, DDX18, MZT2A, TMEM230, SLC35G1, CHCHD1, CYP4F2, DPEP1, LAMTOR4, BACE2, LEAP2, COXFA4, B2M, CEP57, DBNL, RELA, ABCE1, SPG7, RAD23A, AP4M1, NSMCE1, AKR1C1, SLC66A2, LAPTM4A, MIF, HELZ2, C1orf198, PSMB3, VIL1, PANK3, ARL14, NDUFA5, ABI3BP, CYP4F12, HLA-DPB1, ATP10B, SRGAP1, BRI3, SLC6A19, ADAMTSL5, UBE2L6, EHF, TCEAL8, DUSP6, PDLIM7, PARP8, OAS3, MLEC, JAGN1, NDUFB5, ATP6AP2, CPNE3, NR4A2, PERP, CIRBP, EMC4, DCAF8, FABP1, INAVA, MYDGF, FLYWCH2, ECI2, TAF15, DDR1, SRD5A3, NPC2, EPHB3, CAPN5, MEA1, SAMD1, CALR, ZSWIM8, TMEM236, SEPTIN7, ARHGEF40, TNRC18, VSIG2, MEP1A, MLF2, NQO2, TPM2, FKBP2, CELF1, SEMA6D, SELENOW, CFH, SNRPE, CD99, TBL1XR1, PDIA4, SLC2A5, TRIM8, DSC2, SNRPF, SAMD9L, DSEL, CLDN7, RAB14, PDE7A, VILL, LRIG3, ARHGDIG, FGFR3, SAR1A, REG1A, MAGOH, MFSD2A, ICAM1, SGCB, GLG1, SCOC, MAP2K6, CDC5L, ATP5MG, HOXB3, CYP2D6, TBCA, CREB5, SLC25A37, DHRS7, EPHB4, BTNL3, NDUFS8, PIK3C2G, PRAG1, IFT25, ID1, TXNIP, ZC3H15, CASR, DDIT4, TXNL4A, NDUFB8, MYG1, MMP7, TEX264, DDRGK1, ANKRD18B, USP11, RNASE1, ALDH3A2, SUGT1, FNTA, TMED10, CLDN4, USP36, COPS5, NCOR2, TMEM160, SERPINA4, GTF3C6, ST3GAL1, PLSCR1, CREB3L3, RNPS1, SELENOP, IL20RA, ASPH, MICALL2, KIF12, ACHE, CDK5RAP3, TOR4A, COX7C, ATG4D, EEF1D, CPD, PKHD1, PSMB4, EDN1, WWP1, IFI16, ACY1, MPZL2, DUS1L, TONSL, RACK1, VPS37B, PRR5, PCK2, SERINC3, ZSCAN18, STARD10, SOAT1, PPP1R2, MGAT4A, TMEM14B, TRPV6, SERPINA6, CBFA2T2, PEMT, ERLN, CUEDC1, AKR1C4, ZNHIT3, LIPG, S100A4, ZNF451, PSMA7, MLPH, PPP3CA, DPYSL2, H1-10, STOML2, URGCP, MCFD2, NONO, GBP1, NHERF2, CMTM6, BAIAP2, ZNF532, WFDC2, SERF2, PSMG2, STK17B, ATP1B3, EIF3K, MESP1, ATG4B, MACF1, LRG1, CKLF, GNA11, SERPINH1, CHST9, TBC1D4, MAP2K2, DST, KPNB1, RANBP1, LRRC1, NT5C2, USP16, TFCP2L1, PUF60, MDK, PRSS8, PKIG, TMEM123, ARHGAP24, RNF145, ATP5MF, CHD4, TRMT9B, UBE2V2, OCIAD1, AREG, S100A14, GATA6, PLAAT3, SMARCB1, FAR1, OST4, PYCARD, SLC3A1, SLCO2A1, TMEM59, GPD1, IFITM3, TMEM208, BLOC1S1, TIMP1, RNF7, BEX2, PLS1, ZBTB10, NUDT4, TPD52L1, CD24, NSA2, FTL, HSPA9, PPP1R1B, OAS2, TXNDC17, C11orf24, KRT18, SULT1A3, SMIM5, NQO1, GSTM4, LSM7, KIF5B, SLC25A5, FAM91A1, RAN, CEP126, SPINT1, CHMP4A, PRDX2, TRABD, BST2, COMMD4, PRELID1, TFF1, GSTP1, DENR, PPARG, MYL12A, PTTG1IP, CHP1, SEPTIN9, COX14, MSN, ERICH5, CTDSPL2, PLSCR4, UGT2B15, PTPRH, G6PD, NCMAP, DYNC2I1, CFAP298, AFDN, TMPRSS15, ORMDL3, STX16, MYH14, SULT1B1, GUCY2C, EIF3E, CEBPA, RIC3, CADPS2, ACSL3, PFDN2, SF1, RASEF, AEN, ATP5MC2, USE1, SMIM7, APOL6, ANKRD26, TMED1, BCO2, DICER1, NPM1, PTAR1, ANKRD9, MAP3K6, SLC26A3, TIMM8B, NCOR1, PDCD4, FRMD4B, TRIM15, GAPDH, HLA-DRB5, PARK7, ERLEC1, PPP1R7, MSL3, SLC39A1, ZNF706, MAFB, PLEKHH3, RALGAPA2, AP2B1, OSGEP, ANG, DNAJC19, SPIRE2, PREPL, DHRS11, EEF1B2, TRAPPC1, TP53I3, FADS3, FAT1, SLC39A4, TCN1, IFT57, EHD2, RBM23, ZFAND6, SPINT2, RAMP1, CCDC167, PAPOLA, POLD2, TMEM51, NHERF4, EPN2, PLD1, CENPX, DCAF7, FKBP8, PCYT2, TMEM165, SORBS2, TMEM14A, CLU, PYGB, NBEAL2, PSMC3, SLC67A1, SPDEF, RTRAF, PGLS, WDR6, LSM14A, TARBP1, XPO1, PRSS23, GCC2, ANKRD13D, NRP1, CEBPZ, FGFR4, CLTA, CEP70, KIF9, UPP1, XPNPEP2, SLC1A5, SNRPG, PPA2, SEC61B, SLC39A5, SERPING1, CDX2, NOTCH1, LUC7L2, PRAP1, EIF3F, NPC1L1, GNB5, UTP14C, GGT1, TRAP1, GRAMD1A, PMEPA1, IMPDH2, NDUFA6, ADAR, IMPA2, NAP1L1, DUSP4, AIG1, CARD10, SERPINB6, THOC6, PPDPF, KALRN, TSEN34, MIA2, NBPF19, DCTN3, HSD17B10, ZNF33B, HLA-E, ALDH1A2, HSD17B2, LSM3, PARP9, NIBAN2, ITGAV, ARHGEF38, GNB2, DDC, SIK1, CD164, MANF, SMPD3, RBMS1, TUBA1B, CHD3, SPAG7, BHLHE41, ZNF524, NAMPT, CCHCR1, NUDC, ANKRD36, PSMA4, HCFC1R1, SMARCA2, NME3, PRKAG2, ABHD14A-ACY1, STING1, AK4, CDH17, SFTA2, TTYH3, APCS, MLXIPL, TMEM50A, LZTS3, ARHGAP8, STMP1, RBX1, TULP4, EXOC3L4, NR2F2, PLXDC2, NR2F1, ALYREF, DPP7, SET, ACTN1, CD63, EFNB1, COL18A1, ATP6V1A, NENF, FAM3C, PDLIM1, SLC75A1, HS6ST1, CUL3, EDEM3, PRPF31, ARMC10, COX20, SMCHD1, FIS1, CPNE1, KMT2A, SULT1C2, CD44, LMO2, TCIRG1, DDIT3, FUBP1, RER1, SLC4A4, EHBP1, DSTN, HSP90B1, IFIT3, MYRFL, SH3BP1, DEGS2, RNF187, BCL7C, GLIS3, GDF15, TOX3, RERE, LIMD1, SERPINA1, CHCHD2, BTN3A1, TP53I13, DGCR6L, TNFAIP2, ECH1, LTBP3, KLF3, APOA1, UXT, POLR2L, DPAGT1, AEBP2, SNU13, SMAD5, C2CD4B, PITPNM1, SDF2, EPHX2, TM4SF20, PIK3R1, MUC17, EIF3A, TIMCC, ELF1, SLX9, SLC9D1, EPHA1, LMO4, RNASEH2C, CDK11B, SP100, AMBP, SELENOM, SLC29A1, UBE2M, SRSF1, CLNS1A, CEL, LDHA, TPGS1, SERINC5, CFTR, SFPQ, MKNK2, RCN3, CTSC, H3-3A, CINP, CSNK1E, TRIR, ATF6, PAXX, EMG1, PSMB5, TAX1BP1, SLC7A9, S100A10, CREB1, FOXQ1, CDH6, GPR35, PACSIN2, TNPO2, ADGRG2, TRAPPC2L, COMMD3, FGF19, RBP1, REEP6, PLAT, NASP, IQGAP1, RNF213, ACTN4, ANXA3, BTNL8, SVIP, CERS6, DPY19L1, FRMD8, CYP2S1, UFC1, ZNF513, FKBP9, S100P, KNOP1, PBLD, HGD, YDJC, COMMD6, SRSF9, STX1A, STMND1, SOD1, HNMT, AK1, CRACR2B, SNRPN, LAGE3, FBLIM1, PRKAA1, GABARAP, TLE2, CST3, TPI1, SPCS1, MLLT3, RNF186, ATP2C1, EID1, TMSB4X, RHPN1, RCN2, CCT6A, NUCKS1, ZNF117, PCSK5, TNFRSF10D, SLFN5, ICE2, DUSP3, DARS1, H2BC15, TRIM27, LAMTOR5, CDCA3, ATP5MC1, IVD, MGST2, SNAPIN, SLC52A1, TM4SF1, ZKSCAN1, MST1R, AQP7, ANTKMT, HKDC1, ERO1A, TTC39B, SP110, AMN, SECTM1, AADAC, CYBA, DUSP23, KCTD12, GSTA2, AKR1C3, ACBD3, ZNF580, ZNHIT1, SPP1, METTL26, ANKRD11, CHID1, WSB1, CFL1, ELK4, EIF2AK2, MX2, TSPAN8, CRYBG2, DAG1, TTC36, MPG, PAFAH1B3, MGST1, GBP4, DAZAP2, NBDY, ARFGEF3, SSNA1, BORCS7, SSPN, SLC25A4, MYL6, BAIAP2L2, OGDH, INPP5D, LSM1, NHP2, CRIP2, PLEKHS1, RGS3, SERP1, NAGS, AHR, REC8, TPRKB, UBXN1, SEC11C, MPZL1, LCN2, CHCHD10, PIN4, TMEM14C, NDUFAF8, MTHFS, UBE2N, PHF3, CD46, TREH, GATAD1, PTPA, FNIP2, CACNA1H, CGN, PHB1, TMPRSS2, KLK11, HSBP1L1, EPOR, C1D, HLA-B, ANKRD65, PTGES3, GK, NAA38, PAN3, ADA, NOL3, PPARGC1B, SLC12A2, TMT1A, PSMD9, ALDH1A1, TLE5, FKBP11, SH3YL1, NHLRC3, NFKBIE, IFRD2, MLLT6, MALL, GALNT2, POLD3, ZBTB7A, CES1, CHD6, MZT2B, MYO1A, TOMM22, ADGRG1, MS4A8, TGIF1, MVB12A, NDUFB11, MUC1, STXBP1, EHBP1L1, ITM2C, MMAB, KDSR, S100A11, PIM3, GDPD3, ABR, BBX, DCDC2, GSTO1, PLPP2, TCEAL4, SSR4, WIPF2, ACP1, POLR2K, SERTAD1, MOGAT2, TRAM1, ERN2, MYO7B, PBXIP1, SORT1, STAT2, NUCB2, NBPF14, CUEDC2, MAP3K11, HMGN3, PDIA3, HLA-DRA, MAF, SH3BP4, LRATD1, SLC51A, ANP32B, ADH4, COMMD1, ACADS, QTRT1, TCOF1, SEC62, MAGI1, CTSS, FAAP20, HMOX1, MARCKS, ITPKA, C9orf152, UBD, TIMM13, EIF3D, VDAC2, GALNT3, STUB1, ROGDI, CAPNS1, ATP5PD, TMEM253, IGF2BP2, HIF1A, DHX58, CCNC, NTN4, PA2G4, ISCA2, ARSD, TBCD, NPHP1, SLC27A4, SEC16B, NEIL1, SYT8, ATP5F1C, NDUFB2, STN1, SRSF11, YBX3, BCL6, EDN3, C3orf85, DDX56, ATXN1, DLG3, MT1E, NFIB, AR, ATP5F1D, RIDA, MPC2, HINT1, PLEKHB1, PWP1, MEP1B, PPP1R13L, MX1, TXN, SSR1, YBX1, ALOX5, ERBB3, URM1, NOP53, NDUFC2, C17orf78, NAPG, FBXO21, PRPF6, FOXC1, SCN9A, GTF2H5, AGTRAP, ANAPC16, TFF2, CRCP, PPARA, TMEM220, SAP18, CHP2, ENKD1, AAMDC, TMPRSS3, CSNK1D, CCDC198, RAB9A, MATCAP1, NUFIP2, SRP14, CXCL2, HMG20B, BMERB1, ESRRA, AP2S1, CCDC124, MALSU1, PPCS, CYP4F3, ALDOB, CCS, SELENOK, SLC25A28, OAT, CISD2, NDFIP1, DCPS, PLCB3, GSDMB, ETV1, VIPR1, CMTM8, KCNE3, HDAC5, ZC3H13, NR0B2, RALYL, GSN, RAB11FIP1, H2AZ2, PSMA5, SSUH2, TKFC, PCMTD1, DDAH2, MCRIP1, DAPK2, MIMS2, NDUFS6, SYNGR2, AQP10, FGL2, RASSF7, MTIF3, OXR1, TMEM238L, DNAJC3, RDH11, IL6ST, LYPLAL1, HMGN1, PTN, VTN, EIF2S1, TMEM139, OCIAD2, C1QTNF1, ATP5F1E, CAMK2G, MPP1, PTRHD1, EFNB2, PTOV1, SSR2, PARP1, GPC4, EHD4, CLIC4, METTL23, TRNP1, ENOSF1, JADE2, ACY3, PRRC2B, SDR39U1, SPAG16, C22orf39, RALGDS, RLIM, CITED4, COPS9, HDDC2, TNRC6C, BOD1, TMEM238, BEX5, DCAF6, PLLP, CRAT, CD36, MUC6, TBXAS1, ASPHD1, SEMA6C, NDUFA12, SPCS2, ADGRF1, H2AC11, MYL6B, LGALS3BP, MMP1, MAP1LC3A, TLE1, TMEM223, MOGAT1, HNRNPL, EPCAM, CYB5R3, GJB1, IFI44, SHH, SMS, ONECUT2, DUSP18, SPTY2D1, RABAC1, FOLR1, DAPK1, TMEM45B, RGL3, TXNDC12, DPM2, SF3A3, TSSC4, ZNF83, CRTAP, COPS6, INTS3, MACROD1, C1orf35, TOMM20, ITSN1, PPP1R9A, ZSWIM4, ADIRF, PCNX2, GALNT12, WEE1, NOL11, SP1, PKN1, ST13, ENPEP, RIOK1, PTPN2, ETAA1, COL27A1, MYOM1, ERH, HEBP2, CDC14A, DEFB1, YIPF2, IER5L, APOBEC1, HGSNAT, RCC2, ACO2, NCKAP1, GMCL1, NCOA4, TRIP6, ERC1, HLA-DQB1, DNAJB2, RALGPS2, ADCK5, CYP2C8, SUB1, NARF, THSD4, UQCRB, ANPEP, LDHB, C12orf75, TNFSF13B, RBPJ, HK1, CNTRL, CSAD, PRCP, ATP2A3, MICOS13, ITGB6, SPATA20, HNF4G, SLK, CRYZ, HINT2, PGRMC1, CDC42EP5, ARMCX3, LUZP1, CBR1, TMEM9B, PPL, SSBP4, SLC15A1, COMTD1, VEZF1, SIRAL2, GET3, ECI1, HMGA1, C15orf40, THOP1, NDUFV2, VWA1, LAMC1, NIT2, UACA, VPS28, ARHGEF10L, SMARCA5, CDKN1C, SYT13, RAB32, COX4I1, PAK5, GTF2IRD2, DPM3, PEA15, SNRNP40, PBX1, DGKH, FAM149A, TUSC3, FAM120A, AFMID, ENY2, SUGP2, TSPO, REG3A, DMBT1, MOGAT3, BAG1, PLAAT2, ZCCHC17, SYPL1, FOXP1, FRMD4A, PRR13, PDCD6, SMIM20, IMP3, POLR2A, CENPS, GAMT, GOLPH3, CCNDBP1, APIP, DENND4A, SPATS2, CHD9, CLTB, CXCL3, NACA, RNASET2, MGST3, GPA33, FXYD3, ATM, IYD, BIN1, SSR3, AKR1B10, FADD, RCN1, TM4SF5, NEK10, TAC1, PPIA, PCK1, SMIM24, TMEM134, KRT20, MAT2A, RBIS, NEBL, C1R, SNRPD2, ABCG2, ITPA, RAB24, CPS1, B3GNT7, EBAG9, COX7A2L, ERGIC1, PITPNB, PFKFB3, GNAS, PAH, RDX, SF3B5, PRMT2, PTP4A1, CDC42EP2, PFKP, TRIM31, PFKFB2, HEBP1, EIF3I, RALBP1, RNH1, UNC5CL, NAA16, PFDN5, ZBTB38, SLC34A2, AQP11, PDAP1, SRP9, CLDN2, C11orf86, BANF1, IFI27, TC2N, ANKRD36B, CDHR5, SDCBP2, TMBIM4, TGM2, KIFC3, KRTCAP2, POMP, ANKRD18A, PPP1R14D, SPOCK2, ADH1C, RCCD1, SRPRB, PTMS, SH3RF2, LYPD6B, ACADVL, MTCH1, DEPDC7, ZNF618, SLPI, NAA20, HOMER2, SLC28A1, PNN, EDF1, PARD3, METRN, TM6SF2, SYTL1, PSMD8, NDUFB7, TOP2B, PIK3C2B, TINAGL1, SNX14, NEB, NPDC1, TTC39C, AGPAT2, EIF2A, ACAA1, GPAT3, OSBPL7, VWA5A, RHOF, RNF183, ARL2, SMDT1, MAP3K13, METTL2B, NUBP2, S100A6, SNRPB, SSX2IP, RPRD1A, SCML1, CXXC5, ZDHHC12, NOC2L, SRRM1, FKBP1A, MBNL2, EPSTI1, SOX4, HNRNPD, UBE2S, POLD4, WDR83OS, CD81, DOCK8, MST1, APPL1, REEP5, MVP, B3GAT3, ADTRP, PEPD, C2CD2L, BBC3, TMEM63A, MIEN1, RILP, CLIC1, NEDD8, TUSC2, ARB2A, ZBTB44, GGCT, BBLN, YPEL2, LEPROT, TRIM44, RARRES2, OGA, NDRG2, ATP6V0B, MDM4, DNASE2, PGGHG, ATP6V1E1, TESC, SULF2, PHPT1, BUD23, DPP4, CES2, RBP2, YTHDF2, AKAP19, ISG20, APOL1, HSBP1, APOA4, ST3GAL5, STAT1, RIGI, GPR160, KANSL1L, TRAPPC2B, KHSRP, TMEM50B, VPS13C, CREB3L1, STEAP4, SKP1, LRPAP1, DGAT1, CCDC85B, YWHAE, UGT1A1, LPAR6, H1-2, HNRNPA0, EI24, PKP4, UPK1B, ATP6V0E1, CEACAM6, SLC51B, DACH1, CWC25, XRCC6, ADGRG6, TMX4, CSPP1, TAF10, CAPS, TUBA1C, CD47, TGFBR3, NRARP, ANKRD36C, HEXB, RNASE4, SLFN13, TMEM98, MIER3, RND1, SSBP3, TMEM184A, CAPN8, CD14, ARL16, SLC4A7, MME, FBXL15, POLR2J, ZBTB7B, PIGR, APH1A, ETV6, MELTF, ADD3, PLBD1, PPP1R16A, SAV1, TOR1B, APRT, NBL1, LMTK1, TECR, ABCC2, PICK1, ATP5IF1, SLC25A39, ACE, SPHK2, ECHDC2, CDK11A, KRT19, KAT8, NPEPL1, MLKL, TMEM245, PSAP, SEMA4D, MORN2, MAPK3, CCNB1IP1, SLC40A1, KRTCAP3, MMEL1, CROCC, NUDCD3, MTCL1, ABTB1, PDCD2, CBX5, TRAPPC6A, SMIM26, LYZ, MTRFR, ALKBH7, UQCC2, C2orf72, NOSTRIN, PROM1, PTMA, UNC13B, ZNF593, FAU, PPIB, IFIH1, GTF2I, CLPTM1L, PRSS22, CLDN15, FHIT, CRISP2, MRI1, CLDN10, TCEA1, DMXL2, IL15RA, EEF2, FUNDC2, LMO7, NDUFS5, NGEF, ABCG8, DRAP1, LGALS4, CYP3A5, TUBA1A, TM4SF4, ARHGAP26, DQX1, PLCB1, ANGPTL4, SEC63, COMT, ANAPC11, DCTD, UQCR10, DGKZ, TNFRSF12A, CDCA7, MICOS10, S100G, PHC2, LAMB3, MISP, COMMD7, TERF2IP, SNF8, SUMF2, CNPY2, BCKDK, RBM3, SMIM30, KCNC4, TUBB, RARRES1, TNRC6B, GSDMD, NOL12, C1orf115, HIPK1, ALDH9A1, KCNJ15, LGALS2, C3, TMEM205, SLC30A1, DCTPP1, TMEM258, MEF2C, MOAP1, PRKAG1, RNF24, ZNF274, RBMX, UQCRH, SSBP1, G3BP1, LPIN2, BMP4, HDAC6, CHTF8, SLC60A1, FHIP1B, ACOT11, NUCLEOLIN, PGD, B4GALT4, NCK2, ABI2, ANXA5, SLC28A3, PSIP1, NDUFB9, PSMD1, CKB, VSTM2L, RBM6, LAMP2, P4HB, PDX1, MGAM, RAB27A, ELF3, HES1, PLIN5, THAP7, RCAN3, CNGA1, CIDEC, EMC7, ATP6AP1, EFNA5, HNRNPA1, PSME2, UGT2B7, ILF3, LEPROTL1, DYNC1LI2, BAX, CFI, CIDEB, MT1F, UQCRQ, KAT2A, SCIN, OLA1, DNALI1, ZRANB2, CAMSAP3, OBSL1, FOXP4, REX1BD, CCAR1, ARRDC3, METTL9, SRA1, RAB5IF, TRIM36, GATAD2A, CYS1, PDZK1IP1, SEM1, GNAI2, DGUOK, SLC3A2, THSD7A, ALCAM, RICTOR, FGFR2, SLC9B2, CD74, BCAM, EXOC6, CNP, M6PR, CNBP, HEPH, GOLM2, ANXA13, XAF1, ZBTB20, PTPRK, HDHD3, GPC1, MSRB2, ODF2L, TST, HNRNPR, DGKD, ENAH, FOLH1, STT3B, CFAP36, SMIM14, GLRX5, PDLIM2, SLC14A1, CANT1, RPN1, CDHR2, CLMN, CAPN12, POLR2G, CLDN3, CYSTM1, SECISBP2, SLC5A9, CYB5A, TAF1D, C1QTNF12, DAD1, CLINT1, POR, ACVR1B, ITGB1, HS3ST1, RGS2, DNASE1, OSMR, STRN3, SEC11A, IL32, HK2, AFTPH, SNRNP70, COXFA4L3, MT1G, ENTPD2, AHDC1, EPS8L2, ANKRD44, REG1B, TMEM243, TRIM3, PML, ADI1, CRP, MICAL1, SLC5A1, FAM3D, SIRT7, PNKD, RTN4, EEF1A1, SGK2, ATF6B, NOS2, FGGY, PLAC8, PIN1, MON1A, STAU1, CCL25, LGALS9, COA4, CDC50A, DPY30, AGO2, TRMT112, NRCAM, ANKRD40CL, C6, IDH2, OCLN, GC, SOD2, CAMK2N1, NAPA, TLCD3A, MTX1, SNRPD1, BMP2, SAMHD1, NFIX, ABLIM1, R3HDM4, TMEM129, SLC44A2, SCCPDH, BRK1, TTN, APEX1, CALD1, RASSF4, PLEKHG6, KLF10, CDX1, TMEM150B, CLCN3, EBPL, PKD1, GOLGA8A, TBX3, DNAJC10, GPRC5C, JAG1, CYP3A4, KLC4, AVIL, EIF3G, LIMCH1, GIPC2, BTN3A2, IFI6, MED15, SLC25A25, ZNF428, ADAP1, WWTR1, MIGA2, TRIOBP, LTC4S, SPNS2, THRAP3, TMSB10, MATN2, SREK1IP1, EPB41L1, POLR2I, SLC30A10, CCP110, PCSK7, PTBP1, ETFB, APOC3, ERP29, GFPT1, NUPR1, SRC, UROS, GANAB, SLC13A2, BSG, CDKN2B, LY6E, POLR2F, ARGLU1, PSMC5, NOL7, WASHC4, SPINK1, SLTM, NRBP2, FAM234A, SCGB2A1, UBE2G2, ATXN7L3B, C12orf57, PMF1, ARHGEF16, HSD17B8, TPT1, COX16, EVA1C, DEPDC1B, DTX3L, HNRNPA3, PDGFC, GOLGA8B, SFN, TSG101, SFI1, HAPLN4, AQP5, WLS, GABRP, CHCHD5, AZGP1, TSPAN15, CYP2C9, C11orf68, TACC1, FXYD2, NEDD9, MAF1, KRT10, MAST3, CDC42, TIMM17B, SSB, TNS1, ERICH4, PDCD5, YBEY, CAPN15, MAP3K20, KRT8, AGO3, MAPKBP1, DNPH1, TBC1D15, CRIM1, IFITM1, MXD4, TENT5A, HADHA, AKR1C2, RND3, ESPL1, NOPCHAP1, TP53BP1, DDX42, SHISA5, ETV4, NECTIN4, ARL6IP5, DALRD3, EIF6, NFKB2, EIF2S2, FRAS1, NAXE, HOXB2, TTR, PCGF2, ACOT13, CHLSN, ZNRD2, AGRN, OSTC, CCNI, PKDCC, PRR15L, MGMT, HNF1B, PMP22, F5, FAIM, SYNJ2, MORF4L2, F3, ILF2, CD59, PRDX5, CFB, CRISP3, EPS8L3, RASSF5, CUTA, ESD, NDUFA2, CXCL17, MXD1, PSMB1, FXYD5, EIF4A1, CTSH, ESRP1, IFT172, METTL5, CPQ, NAPRT, NDUFB4, CTR9, FLVCR1, MFF, KDELR2, SESTD1, MUC12, PSMF1, LAMA5, NDUFA11, SH3PXD2A, ITGB4, KHK, FCGRT, DDAH1, H2BC5, SDHD, NUDT14, SPTBN1, PDZD7, STRAP, SULT1A2, MCTS1, TGFBR2, MSI2, CDC42EP1, CCT2, ATRAID, GMPPB, C18orf32, ACSS2, PHLDA3, PSMB6, LRIG1, AKT2, PFDN6, YLPM1, CLCF1, PXMP2, PGM2L1, GDA, RAI1, PRKCZ, PAFAH1B2, TCEA2, CEBPZOS, WNT7B, CAV2, GATA4, COL4A4, PDP1, MYO1B, TRIM56, SLC2A4RG, ARHGAP27, P4HTM, REPIN1, DDX27, EIF4EBP1, SELENOH, EBNA1BP2, BAD, TCEA3, UBA52, B9D1, SCARA3, SSRP1, ZFAND2B, AGAP5, GLUL, GADD45GIP1, AIMP1, NDUFB1, NDUFA7, MARCKSL1, FAM107B, KRT7, GPX2, DYNLRB1, SLC9A3, TOB1, DGKA, CHDH, B3GNT8, RIOK3, AHI1, HLA-DPA1, SUCLG2, FBXW5, SUPT16H, NDUFB3, EGFR, XBP1, HLA-C, PKP3, PDE8A, MTA1, SLC25A3, PHC1, CRYL1, PTGR1, PRMT1, TMED9, BCL3, SEMA3B, ENPP7, H2BC9, UBL3, POLB, LGALS3, CTSO, POLR3GL, ACCS, SLC7A7, ONECUT1, SCAND1, VAMP2, EPB41L4A, LAD1, DDX60, LTK, OAZ1, PHGR1, AGAP9, RAB11B, BICC1, HPGD, BUB3, ZFHX3, DUT, IFITM2, TRIQK, FLOT2, FXR1, PCBD1, TMED3, HES4, PLEC, TUFM, GSTA1, RBM26, RWDD1, CSTB, EFCAB14, WASHC3, TSPAN31, SLC38A11, RNF123, CHST4, CBX6, ACYP2, ZNF444, DYNC2H1, TMEM11, FABP2, CZIB, CCDC68, RSL24D1, FAM133B, HERC6, SUMO2, SI, APCDD1, TMPRSS4, GSAP, SOD3, SCGB3A1, ACSL5, NABP1, GCNT1, HDAC7, ABCG5, SMAGP, HNRNPDL, XDH, NFIA, RESF1, C6orf136, NTMT1, FOXA3, TNNI2, ALPI, DOK5, HHEX, TFF3, NTPCR, AKT1, PTK2B, FNDC3A, LIMK2, C1S, MTDH, NEDD4L, HPN, UBE2Z, PTRH1, AP1M2, PFDN4, APP, NDUFAB1, NBN, FAM13A, SCNN1A, RIPK4, NDUFA13, SGSM3, ELOB, GLYCTK, NFATC2IP, ARHGEF2, CCDC50, EIF3H, SARAF, TMEM86B, KIF22, PSMG4, TBC1D5, TRIM25, TCF7L2, NCKAP5, IFI44L, MNMIP1, CST1, TMEM219, NAALADL2, STXBP6, TACSTD2, SDC1, TUBB2A, UTRN, APOB, HLA-A, SLC25A6, TMEM87B, PLEKHA4, SRM, HMGB1, VKORC1, LBR, RPAIN, ESPN, NDUFAF3, DBI, FAM162A, EMB, ORMDL2, POP5, CACNA1D, RORA, ABCC5, REXO2, NDUFA8, LAMTOR1, DNAAF9, INPP5J, C8G, TRIM22, NFE2L2, CEACAM7, MAZ, GRHL2, GALNT6, ADAM28, CA2, DHX36, PTPN18, ALDH18A1, LRRK2, GOT1, CTDSPL, SMIM19, KAT6A, OTOP3, ASAH1, SYNE2, RSL1D1, MTERF4, NTHL1, SRFBP1, SYCP2, ANKS3, AHCY, SULT1A1, RHOC, MYL12B, SLC16A4, ZZEF1, MTTP, ANKIB1, TMA7, PROM2, ARPC3, ARHGEF28, KCNN4, MTERF2, ASRGL1, ARHGEF12, DPF2, RAB3B, PNPLA2, FUOM, PARP3, SERBP1, CISD3, CYB5B, RAP1GAP, ZMAT1, YWHAH, ANXA4, CRYZL1, MGAT4B, NANS, ILK, DNM1, ABCA2, LSG1, TMEM120A, FGA
Column: 12876_2025_3829_MOESM3_ESM.xlsx-Epithelial-Unnamed_7

Paper: PMC11983802 (part 2 of 5)
